Gene lists read by software from the paper's tables and supplementary files (Rummagene). Names were converted to human gene symbols, whatever the organism studied; row order is not kept.

Genes (699): A2M A2ML1 AARS2 ABCB7 ABCC2 ABCG2 ABHD4 ABHD5 ABLIM1 ACAA1 ACACA ACAD10 ACADL ACADSB ACLY ACO2 ACR ACSL1 ACSL4 ACSS2 ACTA1 ACTB ACYP1 ADAM10 ADAM2 ADAM8 ADCY10 ADIPOQ ADM ADNP ADRB1 AFP AGPAT1 AKAP12 AKR1B1 AKR1C4 ALB ALDH1L2 ALPK2 AMPD1 ANAPC5 ANGPTL3 ANGPTL6 ANK3 ANKRD34C ANKRD46 ANKS6 ANKZF1 ANXA1 ANXA2 ANXA4 ANXA8 AP3B1 AP3M1 AP5M1 APOA1 APOA2 APOA4 APOB APOC3 ARF4 ARG2 ARHGAP11A ARHGAP30 ARL3 ARL6IP5 ARNT ARNT2 ARPP19 ART4 ASPA ATAD1 ATG5 ATM ATP4A ATP5F1A ATP5F1B ATP6V1H AXL BAG6 BAK1 BAP1 BCAS4 BCR BDKRB2 BDNF BGN BICC1 BMAL1 BMP1 BMS1 BNIPL BPHL BPIFB4 BRCA1 BRPF1 BRPF3 BTBD1 C12orf43 C2 C3 C4A C4BPA C5 C6 CA3 CABLES2 CACNB4 CALM1 CAMK2D CAMKK2 CAPN1 CAPN9 CAPZA2 CARMIL1 CAT CAV1 CBR1 CCDC127 CCDC150 CCNB1 CCR3 CD101 CD163 CD19 CD247 CD274 CD36 CD3D CD4 CD46 CD79A CD80 CDC37 CDC42BPB CDCA3 CDH23 CDH24 CDK5 CDK5R1 CDK5RAP1 CDYL CFAP43 CFL2 CHD1L CHDH CHORDC1 CHTOP CIDEA CIDEC CLCA1 CLTA CNNM2 CNTRL COL12A1 COL14A1 COL1A1 COL6A1 COL6A2 COL8A1 COQ6 CPEB3 CPNE5 CPNE9 CRABP1 CRABP2 CRAT CRISPLD1 CSF2RB CSNK2B CSPP1 CTCFL CTDP1 CTNNA3 CTSB CTSK CTTNBP2 CXCL10 CYP19A1 CYP24A1 CYP2E1 CYRIB DAD1 DCN DCT DDHD2 DDX21 DDX4 DDX55 DDX60 DECR1 DEFB110 DENND4A DEPTOR DES DGCR2 DHX32 DHX35 DIO3 DIRAS3 DISC1 DLD DLL4 DLST DLX5 DMD DNAH8 DPP4 DRD1 DSCC1 DUOX1 DYNC1H1 EAPP ECHS1 ECI2 EDN1 EEF1A1 EEF1B2 EGFL8 EGFR EIF4A3 EMC9 ENTPD1 EP300 EPHA4 ERGIC3 ETFB F12 F13A1 F5 F8 FABP3 FABP4 FABP5 FADS2 FASN FAU FBN1 FBXO9 FCN1 FDPS FGFR2 FGL2 FKBP3 FLNB FLRT2 FLT1 FN1 FOLR2 FOXO1 FRRS1 FRY FTCD FYCO1 GABRR1 GAD1 GAD2 GAL3ST2 GALNT15 GAPDH GBP1 GBP2 GC GCDH GDAP1 GDI2 GGT5 GLUD1 GLUL GNA14 GNE GNRH1 GOLGA4 GPC4 GPX1 GRAMD2A GRIN1 GRK5 GRK7 GRN GSN GSTP1 GUCY2C H3-3A HADH HAS3 HBB HBE1 HCRTR1 HDC HECTD1 HELLS HERC1 HEXA HK2 HMGCR HPCA HPS3 HPX HSD11B1 HSP90AA1 HSP90B1 HSPA1L HSPA5 IDE IDH3B IFI16 IFIH1 IFIT2 IFIT5 IGF1 IGF1R IGFALS IGFBP2 IGSF1 IHH IKBKB IL13RA2 IL17A IL17F IL19 IMPACT INPP5F ITGAL ITGB1 ITIH1 JAG1 KBTBD6 KCNAB1 KCNMA1 KDM5C KDM6A KDR KIFC1 KIT KLHDC3 KRI1 KRT2 KRT8 LACTB2 LAMP1 LATS1 LCN1 LDHB LGALS1 LHCGR LIN52 LINGO1 LMAN1L LMCD1 LMNA LNPEP LOXL1 LPIN1 LPL LRCH2 LRFN2 LRFN5 LRIG2 LRRC1 LRRC8C LRRK2 LTF LUM LY96 MAB21L1 MACO1 MAEL MAGI3 MAN2A2 MAOA MARCHF6 MASP1 MBL2 MC1R MDH1 MDH2 ME1 MED12 MED13L MED7 MELTF MET MIF MIPEP MMAB MMP14 MMP16 MOCS1 MORC2 MOS MRC1 MRPL24 MRPS26 MSN MSTN MT-ATP8 MYB MYBPH MYH2 MYH7 MYL6 MYO6 MYO7A MYOCD MYOF MYOT MYRIP NCK2 NCKAP1L NCOA2 NCOA3 NCOA5 NEFH NES NFKB1 NGEF NID2 NKX6-1 NLN NOD1 NOG NOS2 NOTCH4 NR1H3 NR1I2 NRAP NTRK1 NUP188 NXF2B OAT OLFML3 OPN1SW ORM1 OSGEP OSGIN2 OSTF1 OXCT1 OXNAD1 OXSR1 P2RY10 P4HA1 PABPN1 PALM PC PCK2 PCSK6 PDE3A PDHA1 PDZD8 PET100 PGD PGK1 PHEX PHF19 PHF6 PI4KA PIGR PIK3CG PIM1 PITPNM2 PKIG PLEKHG3 PLEKHH1 PLG PLIN1 PLTP PM20D2 PMP2 PNISR PNLDC1 POLR1E POSTN PPIA PPP1R14A PPP1R3C PPP2CA PREP PRKAA2 PRKAR1A PRKCB PRLR PRNP PROX2 PRPF38B PRR14L PRRT2 PSIP1 PSMC5 PSMC6 PSRC1 PTCHD1 PTK2B PTK7 PTPRB PTPRD PUS7L PYGM PZP RAB2A RAB34 RAB35 RABGGTA RACK1 RAD52 RAD54L RAG2 RAI14 RAP2A RARG RASGEF1A RB1 RBFA RBM26 REEP4 RFTN1 RGL2 RGS22 RHOT2 RIC8B RIGI RLN3 RPL11 RPL13A RPL18 RPL23 RPL5 RPL7L1 RPN1 RPN2 RPS6 RRP12 RTL1 RTN4R RUNX1T1 RUSC2 RXRB RXRG RYR1 S100A11 SAG SAMD4A SAMD8 SARDH SART3 SCAP SCFD1 SDS SEC14L2 SEC61A2 SELENOP SELPLG SEMA6C SENP1 SEPTIN6 SERPINB5 SERPINC1 SERPINF1 SETD3 SFRP5 SFTPA1 SGCB SH2D7 SHE SHPRH SIGLEC1 SIRT2 SKIC2 SLC11A1 SLC12A1 SLC12A4 SLC25A23 SLC26A11 SLC26A6 SLC30A2 SLC39A14 SLC3A1 SLC5A1 SLC5A11 SLC5A5 SLC7A1 SMAP2 SMARCB1 SMC3 SNX33 SOD2 SORBS1 SORCS1 SOS2 SOX18 SPAG11B SPATA3 SPEF2 SPTA1 SRP54 SRSF1 ST3GAL4 ST6GAL1 ST8SIA2 STAT1 STAT3 SUMO4 SUPT16H SUV39H2 SYAP1 SYK TAF4B TAP1 TBXT TCN1 TCP1 TDRD6 TDRD7 TEK TF TFIP11 TFRC TG TGFA TIMP1 TKT TLE3 TLL2 TLR10 TLR2 TLR5 TLR7 TLR9 TMBIM6 TMC3 TMED3 TMEM200A TMPRSS15 TNC TNFRSF1A TNFSF13B TNNC2 TNXB TPI1 TPM2 TPMT TRIM35 TRIM42 TRIP11 TRMT2A TRPC4 TRPM3 TRPM7 TRUB2 TSTD1 TUBA1A TUBA3D TUBA4A TUBGCP3 TXN TYK2 TYSND1 TYW3 UBE2L3 UBE2Q1 UBR7 UNC45B USP40 USP7 VANGL1 VAV3 VCAM1 VCL VCP VDAC1 VDAC2 VIL1 VIM VPS26B VPS28 VPS33A VSIG10 VWF WDHD1 XIAP XPO7 YDJC YLPM1 YWHAQ YWHAZ ZBTB12 ZFYVE19 ZNF217 ZNF26 ZNF268 ZNF462 ZNF518A ZNF618 ZNF644 ZNF704 ZNHIT6 ZNRF3 ZSCAN26 ZXDC
Column: pone.0073032.s002.xlsx-Control-Unnamed_1
Caption: subcutaneous fatty tissue and HB-incised subcutaneous fatty tissue samples respectively by tandem mass spectrometry (**Tables S2A–C**)  Total number of proteins and the corresponding number of peptides identified in control dataset. (XLSX)  Click here for additional data file

Genes (562): A1CF A2M A2ML1 AARS2 ABCC2 ACTA1 ACTB ACTN2 ACTR1A ACYP1 ADAM10 ADAM28 ADAMTS1 ADAMTS20 ADGRF5 ADK ADRB1 AFP AGER AGPAT1 AKR1C4 AKR1E2 ALB ALOX12 ALPK2 ANAPC7 ANK3 ANKRD34C ANKS6 ANKZF1 ANXA2 ANXA8 AP3B1 APOA1 APOA2 APOA4 APOB ARHGAP11A ARHGDIB ARHGEF11 ARHGEF2 ARID1B ARNT ARNT2 ARPP19 ASCL2 ASIP ASPA ASTE1 ATG14 ATG5 ATM ATP1A2 ATP1A4 ATP5F1A ATP5F1B ATP6V1H ATXN2 AXL BAP1 BCKDHA BCL2A1 BECN1 BGN BICC1 BMP1 BMPR1B BRCA1 BRMS1L BRPF1 BTBD1 BTBD7 BTG2 BTRC BZW1 C3 C4A C4BPA C5 C6 CA1 CACNA2D1 CAMK2D CAMKK2 CAPN1 CAPN3 CARMIL1 CASP8 CAST CAV1 CBLN3 CBR1 CCDC127 CCDC13 CCDC150 CCDC88C CCDC93 CCT2 CCT3 CD163L1 CD36 CD80 CD9 CDC37 CDK5R1 CDK5RAP1 CDYL CFAP100 CFAP43 CFH CFL2 CHD1L CHDH CHRM1 CHTOP CLCA1 CLIP1 CLTA CLU CNGA3 CNN3 CNTRL COL12A1 COL14A1 COL2A1 COL5A3 COL6A1 COL6A2 COPA COPS4 CPEB3 CPNE9 CRABP2 CRYAB CSTB CWF19L1 CYP24A1 CYP51A1 CYRIB DAPL1 DCN DCST2 DDHD2 DDO DDR1 DDR2 DDX21 DDX60 DECR1 DES DISC1 DLST DMD DNAH8 DNMBP DNMT1 DNTTIP2 DSCC1 DSG1 DUOX2 EAPP ECHS1 ECI2 EDC3 EEA1 EEF1A1 EEF1G EGFR EHMT2 EIF4A1 EIF4ENIF1 ELP1 ENAM EP300 EPB41L1 ERH ERLIN1 ESD ESF1 ESR1 ETFA ETFB F13A1 F2 F8 FABP4 FAM177A1 FASN FAU FBN1 FFAR4 FGG FKBP5 FN1 FOLH1 FOXA1 FOXO1 FRRS1 FST FZD3 GALNT15 GAPDH GCDH GDAP1 GDI2 GJD3 GLRX GNAI3 GNL3 GOLGA4 GPC4 GPR83 GRK5 GRK7 GSN GSTP1 GTF3C3 GYS1 GZMH H2AZ1 H3-3A HACD3 HADH HADHA HAPLN1 HBB HBE1 HELLS HIGD2A HMGCR HNF4A HP HPCA HPS4 HPS6 HPX HSD17B1 HSP90AA1 HSPA1A HSPA5 IFI16 IFIT2 IFIT5 IFT74 IGF1R IGF2R IGFBP2 IHH IKBKB IL12RB2 IL17F IL1B IL2RG IL6 INPP5F INSL3 IPO4 IRF3 IRS1 ITGB2 ITGB6 ITIH1 ITIH4 KCNIP1 KDR KIF13B KIF20B KIT KITLG KLHDC3 LACTB2 LATS1 LGALS1 LHX2 LIN52 LMNA LNPEP LOXL1 LRFN2 LRIG3 LRRC8C LRRK2 LTF LUM LYST LZTFL1 MAB21L1 MAOA MAP3K4 MAPKBP1 MASP1 MAT1A MB MC4R MDGA1 MDM2 MED12 MEF2A MELTF MET MIF MINPP1 MLXIP MMAB MMP14 MMRN2 MOB4 MORC2 MOS MOXD1 MRC1 MRPL24 MSL2 MSTN MTNR1A MX1 MYB MYC MYH2 MYH7 MYL6 MYO6 MYOF NBN NCOA3 NDUFB9 NEFH NEMF NIN NOD2 NOTCH4 NR1H3 NR1I2 NSDHL NTAN1 NUP153 NUP188 OAS1 OAS2 OLFML3 ORM1 OSTF1 OXCT1 P2RX7 P2RY10 P3H3 PABPC1 PALM PALM2AKAP2 PAPPA PARK7 PBX3 PC PCCB PCDH15 PDE3A PDE4A PDE4B PDZD8 PEG10 PER1 PET100 PGK1 PGM1 PGRMC2 PIGR PIK3CG PITPNM2 PKM PLA2G7 PLCB1 PLEKHH1 PLG PLIN1 PLK3 PMAIP1 PMP2 PNLDC1 PNPLA1 POSTN PPIA PPP1R14A PPT2 PREP PRIM2 PRKN PRKRA PRNP PROX1 PROX2 PRPF3 PRR14L PSAP PSIP1 PSMC6 PTEN PTK2B PTPRB PUS7L PZP RAB14 RAB1A RAB44 RABGGTA RAD52 RALGPS1 RAP2A RARG RASSF8 RBFA RBL1 RBM15 RBM20 RC3H2 RCOR1 RDH10 REEP4 RGS1 RGS22 RHO RHOBTB1 RIC8B RIGI RIMBP3 RIMKLB RING1 ROMO1 RPL10A RPL11 RPL18 RPL32 RPL5 RPL7L1 RPN2 RRP12 RUSC2 RWDD1 RXRG SAMD4A SDS SEC63 SELENOP SEMA3G SEMA6C SENP1 SEPTIN3 SERPINA1 SERPINC1 SERPINF1 SEZ6L SFRP5 SHE SHPRH SIGLEC1 SIRT1 SIRT7 SKIC2 SLC23A3 SLC2A5 SLC30A2 SLC30A5 SLC3A1 SLC5A1 SLC5A4 SMAD4 SMC3 SMC4 SNX25 SOX18 SPAG11B SPATA3 SPINK1 SQLE SRP54 SRSF1 SSTR1 ST3GAL4 STOX1 SUDS3 SUPT16H SUV39H2 SYK TAB1 TAF4B TBXAS1 TCF7L2 TCP1 TDRD6 TDRD7 TEK TES TF TFAP2C TFIP11 THBS1 THOC2 TIGD4 TLR2 TLR3 TLR4 TLR5 TLR9 TMPRSS15 TNC TNF TNFRSF1A TNXB TPI1 TPM2 TPMT TRIM35 TRMT10B TRPC4 TRPM3 TRPV4 TRUB2 TSTD1 TTC8 TTI1 TTK TTR TUBA1A TXN TXNRD1 TYSND1 TYW3 UBE2J1 UCHL3 UFD1 UIMC1 UNC45B USP40 USP8 VANGL1 VARS1 VAV3 VCL VDAC1 VDAC2 VEGFD VIL1 VIM VPS26B VPS28 VTN VWF WDR11 XIAP XPO1 XPO7 YLPM1 YWHAZ ZFP64 ZFX ZNF407 ZNF462 ZNF518A ZNF605 ZNF618 ZNF704 ZP2 ZSCAN9
Column: pone.0073032.s002.xlsx-Electrosurgery-Unnamed_1

Genes (556): A1CF A2M A2ML1 AARS2 ABCC2 ACTA1 ACTB ACTN2 ACTR1A ACYP1 ADAM10 ADAM28 ADAMTS1 ADAMTS20 ADGRF5 ADRB1 AFP AGER AGPAT1 AKR1C4 AKR1E2 ALB ALOX12 ALPK2 ANAPC7 ANK3 ANKRD34C ANKS6 ANKZF1 ANXA2 ANXA8 AP3B1 APOA1 APOA2 APOA4 APOB ARHGAP11A ARHGDIB ARHGEF11 ARHGEF2 ARID1B ARNT ARNT2 ARPP19 ASCL2 ASIP ASPA ASTE1 ATG14 ATG5 ATM ATP1A2 ATP1A4 ATP5F1A ATP5F1B ATP6V1H ATXN2 AXL BAP1 BCKDHA BCL2A1 BECN1 BGN BICC1 BMP1 BMPR1B BRCA1 BRMS1L BRPF1 BTBD1 BTBD7 BTG2 BTRC BZW1 C3 C4A C4BPA C5 C6 CA1 CACNA2D1 CAMK2D CAMKK2 CAPN1 CAPN3 CARMIL1 CASP8 CAST CAV1 CBLN3 CBR1 CCDC127 CCDC13 CCDC150 CCDC88C CCDC93 CCT2 CCT3 CD163L1 CD36 CD80 CD9 CDC37 CDK5R1 CDK5RAP1 CDYL CFAP100 CFAP43 CFH CFL2 CHD1L CHDH CHRM1 CHTOP CLCA1 CLIP1 CLTA CLU CNGA3 CNN3 CNTRL COL12A1 COL14A1 COL2A1 COL5A3 COL6A1 COL6A2 COPA COPS4 CPEB3 CPNE9 CRABP2 CRYAB CSTB CWF19L1 CYP24A1 CYP51A1 CYRIB DAPL1 DCN DCST2 DDHD2 DDO DDR1 DDR2 DDX21 DDX60 DECR1 DES DISC1 DLST DMD DNAH8 DNMBP DNMT1 DNTTIP2 DSCC1 DSG1 DUOX2 EAPP ECHS1 ECI2 EDC3 EEA1 EEF1A1 EEF1G EGFR EHMT2 EIF4A1 EIF4ENIF1 ELP1 ENAM EP300 EPB41L1 ERH ERLIN1 ESD ESF1 ESR1 ETFA ETFB F13A1 F2 F8 FABP4 FAM177A1 FASN FAU FBN1 FFAR4 FGG FKBP5 FN1 FOLH1 FOXA1 FOXO1 FRRS1 FST FZD3 GALNT15 GAPDH GCDH GDAP1 GDI2 GJD3 GLRX GNAI3 GNL3 GOLGA4 GPC4 GPR83 GRK5 GRK7 GSN GSTP1 GTF3C3 GYS1 GZMH H2AZ1 HACD3 HADH HADHA HAPLN1 HBB HBE1 HELLS HIGD2A HMGCR HNF4A HP HPCA HPS4 HPS6 HPX HSD17B1 HSP90AA1 HSPA1A HSPA5 IFI16 IFIT2 IFIT5 IFT74 IGF1R IGF2R IGFBP2 IHH IKBKB IL12RB2 IL17F IL1B IL2RG INPP5F INSL3 IPO4 IRF3 IRS1 ITGB2 ITGB6 ITIH1 ITIH4 KCNIP1 KDR KIF13B KIF20B KIT KITLG KLHDC3 LACTB2 LATS1 LGALS1 LHX2 LIN52 LMNA LNPEP LOXL1 LRFN2 LRIG3 LRRC8C LRRK2 LTF LUM LYST LZTFL1 MAB21L1 MAOA MAP3K4 MAPKBP1 MASP1 MAT1A MB MC4R MDGA1 MDM2 MED12 MEF2A MELTF MET MIF MINPP1 MLXIP MMAB MMP14 MMRN2 MOB4 MORC2 MOS MOXD1 MRC1 MRPL24 MSL2 MSTN MTNR1A MX1 MYB MYC MYH2 MYH7 MYO6 MYOF NBN NCOA3 NDUFB9 NEFH NEMF NIN NOD2 NOTCH4 NR1H3 NR1I2 NSDHL NTAN1 NUP153 NUP188 OAS1 OAS2 OLFML3 OSTF1 OXCT1 P2RX7 P2RY10 P3H3 PABPC1 PALM PALM2AKAP2 PAPPA PARK7 PBX3 PC PCCB PCDH15 PDE3A PDE4A PDE4B PDZD8 PEG10 PER1 PET100 PGK1 PGM1 PGRMC2 PIGR PIK3CG PITPNM2 PKM PLA2G7 PLCB1 PLEKHH1 PLG PLIN1 PLK3 PMAIP1 PMP2 PNLDC1 PNPLA1 POSTN PPIA PPP1R14A PPT2 PREP PRIM2 PRKN PRKRA PRNP PROX1 PROX2 PRPF3 PRR14L PSAP PSIP1 PSMC6 PTEN PTK2B PTPRB PUS7L PZP RAB14 RAB1A RAB44 RABGGTA RAD52 RALGPS1 RAP2A RARG RASSF8 RBFA RBL1 RBM15 RBM20 RC3H2 RCOR1 RDH10 REEP4 RGS1 RGS22 RHO RHOBTB1 RIC8B RIGI RIMBP3 RIMKLB RING1 ROMO1 RPL10A RPL11 RPL18 RPL32 RPL5 RPL7L1 RPN2 RRP12 RUSC2 RWDD1 RXRG SAMD4A SDS SEC63 SELENOP SEMA3G SEMA6C SENP1 SERPINA1 SERPINC1 SERPINF1 SEZ6L SFRP5 SHE SHPRH SIGLEC1 SIRT1 SIRT7 SKIC2 SLC23A3 SLC2A5 SLC30A2 SLC30A5 SLC3A1 SLC5A1 SLC5A4 SMAD4 SMC3 SMC4 SNX25 SOX18 SPAG11B SPATA3 SPINK1 SQLE SRP54 SRSF1 SSTR1 ST3GAL4 STOX1 SUDS3 SUPT16H SUV39H2 SYK TAB1 TAF4B TBXAS1 TCF7L2 TCP1 TDRD6 TDRD7 TEK TES TF TFAP2C TFIP11 THBS1 THOC2 TIGD4 TLR2 TLR3 TLR4 TLR5 TLR9 TMPRSS15 TNC TNF TNFRSF1A TNXB TPI1 TPM2 TPMT TRIM35 TRMT10B TRPC4 TRPM3 TRPV4 TRUB2 TSTD1 TTC8 TTI1 TTK TTR TUBA1A TXN TXNRD1 TYSND1 TYW3 UBE2J1 UCHL3 UFD1 UIMC1 UNC45B USP40 USP8 VANGL1 VARS1 VAV3 VCL VDAC1 VDAC2 VEGFD VIL1 VIM VPS26B VPS28 VTN VWF WDR11 XIAP XPO1 XPO7 YLPM1 YWHAZ ZFP64 ZFX ZNF407 ZNF462 ZNF518A ZNF605 ZNF618 ZNF704 ZP2 ZSCAN9
Column: pone.0073032.s002.xlsx-Electrosurgery-Unnamed_9

Genes (671): A2M ABCB1 ABCC1 ABCC2 ABCG2 ABHD4 ABHD5 ACACA ACAD10 ACAN ACLY ACSL1 ACSL4 ACSS2 ACTA1 ACTB ACTN2 ACTR1A ADAM10 ADAM2 ADAMTS1 ADCY10 ADGRF5 ADIPOQ ADRA1A ADRA1B AFP AGPAT1 AGPAT2 AKAP13 AKR1E2 ALB ALDH1L2 ALDOA ALOX12 ANAPC5 ANGPT2 ANGPTL3 ANK3 ANKRD34C ANKS6 ANKZF1 ANXA2 ANXA8 AP3B1 AP3D1 AP3M1 APOA1 APOA2 APOA4 APOC3 APOE AREG ARG2 ARHGAP11A ARHGEF2 ARID1B ARNT ARNT2 ARPP19 ARRDC4 ASF1B ASPA ASTE1 ATAD1 ATF6 ATG5 ATM ATP1A1 ATP2B1 ATP5F1A ATP5F1B ATP6V1A ATP6V1H ATRN AVPR2 AXL B3GAT3 BAG6 BAK1 BCKDHA BECN1 BGN BMP1 BMPR1B BMS1 BPIFA1 BRCA1 BRPF1 BTBD1 BTBD7 BTRC C3 C4A C4BPA C5 C6 CA3 CALR CAMK2D CAPN1 CAPN9 CAPZA2 CARMIL1 CASP8 CAST CCDC150 CCDC88C CCN6 CCNB2 CCR3 CD163 CD274 CD3D CD4 CD72 CD74 CD80 CDC37 CDC42BPB CDH13 CDH23 CDK5 CDK5R1 CDK5RAP1 CERS2 CFAP100 CFAP43 CFB CHD1L CHD2 CHDH CHTOP CHUK CIDEA CLCA1 CLU CNNM2 CNTLN CNTRL COL12A1 COL14A1 COL1A1 COL2A1 COL5A2 COL6A1 COL6A2 COX5B CPEB3 CPNE9 CRABP2 CRISPLD1 CSPG4 CTCFL CTDP1 CTNNA3 CYP24A1 CYP2E1 CYP51A1 CYP8B1 CYRIB DCAF17 DCN DDR1 DDR2 DDX21 DDX4 DDX60 DECR1 DENND4A DES DHX32 DIRAS3 DISC1 DLAT DLL4 DLST DMD DNAH8 DNMT1 DNTTIP2 DPH5 DSCC1 DSG1 EAPP ECHS1 EEF1A1 EEF1B2 EEF1G EFNB2 EGFL8 EGFR EIF4E2 ENO2 EP300 ESD ETFB F13A1 F2 F8 FABP2 FABP3 FABP4 FASN FAU FBN1 FCN1 FGFR2 FGG FKBP3 FLAD1 FLRT2 FLT1 FN1 FNBP1L FOXA1 FOXO1 FRY FST FYN GABBR1 GAD1 GAD2 GALK2 GALNT2 GALNT7 GAPDH GATAD2B GBA1 GBP1 GC GCM1 GDAP1 GDI2 GHITM GLRB GLUD1 GLUL GNAI3 GNL3 GOLGA4 GPC4 GPI GPR83 GPX3 GPX4 GPX5 GRIN1 GRK5 GRK7 GSN GSTP1 GTF3C3 GUSB GZMH H2AZ1 H3-3A HADH HADHA HBB HBE1 HEATR1 HECTD1 HERC1 HEXA HFM1 HP HPCA HPD HPS5 HPX HSD11B1 HSD17B1 HSP90AA1 HSP90B1 HSPA5 HSPD1 HTR2B IDE IFI16 IFIT2 IGBP1 IGF1 IGF1R IGF2R IGFALS IHH IKBKB IL12RB2 IL13RA2 IL17F IL17RB IL1B IL1RAPL2 IL7 INSRR ITGAL ITGB8 ITIH1 ITIH2 ITPK1 IYD KCNIP1 KDM5C KDM6A KIF20B KIFC1 KIT KLF2 KLHDC3 KLHL31 LATS1 LEPR LGALS1 LIN52 LMAN1L LMCD1 LMNA LNPEP LOXL1 LPL LRFN2 LRFN5 LRIG3 LRRC8C LRRK2 LUM LY96 LYST LZTS1 M6PR MAB21L1 MAGI3 MAOA MAPK6 MAPKBP1 MARCHF5 MASP1 MAT1A MC4R MDH1 MDH2 MDM2 ME1 MED12 MED23 MEF2A MELTF MGAT2 MIF MMAB MMP14 MMP16 MOB4 MORC2 MOS MOXD1 MRC1 MRPL24 MRPL44 MSN MTCH1 MTTP MX1 MYB MYBPH MYH7 MYL11 MYL6 MYLK MYO6 MYO7A MYOCD MYOF MYRIP NCOA1 NCOA3 NCOA5 NCR1 NDUFB9 NDUFS2 NEFH NES NFATC4 NFIL3 NGEF NHEJ1 NHS NID2 NISCH NLN NOG NPR1 NR1H4 NR1I2 NR4A2 NRAP NTAN1 NTRK1 NUDT18 NUP188 NXF2B OAT OAZ1 OGT OLFML2A OLFML3 OXCT1 OXSR1 P2RY10 P3H3 PABPC1 PALM PALMD PAPPA PC PCCB PCOLCE2 PCSK1 PDE3A PDE4A PEG10 PER1 PET100 PEX2 PFDN4 PGD PGK1 PGRMC2 PHEX PHF19 PHF7 PIGR PIK3CG PKM PLA2G1B PLEKHA1 PLEKHH1 PLG PLIN1 PLIN5 PLK2 PLTP PMP2 PNISR PNPLA1 POFUT4 POSTN PPARA PPIA PPP1R14A PPP2R1A PRDM1 PREP PRIM2 PRKAA2 PRKAG1 PRKCB PRKN PRNP PROS1 PRPF3 PRPF38B PRR14L PRR5 PRRT2 PSD PSEN2 PSIP1 PSMC1 PSMC6 PSRC1 PTAR1 PTEN PTGR1 PTK2B PTPN1 PTPRB PTPRG PUS7L PYGL PYGM PZP QTMAN RAB11A RAB11FIP2 RAB1B RABGGTA RACK1 RAD52 RAG2 RAI14 RAN RAP2A RARG RASGEF1A RBFA RBM26 RC3H2 RCOR1 RDH10 REEP4 RFC5 RFTN1 RGS22 RIC8B RIN3 RING1 RLN3 RNF114 RNF31 RPL11 RPL18 RPL23 RPL27 RPL32 RPL35 RPL5 RPL7L1 RPN1 RPN2 RPS19 RPS4X RPSA RRP12 RTCA RTL1 RTN4R RUSC2 RYR1 RYR2 SBNO1 SCAP SDS SELENON SELENOP SELP SEMA3B SEMA3F SEMA6C SENP1 SEPHS2 SEPTIN3 SERPINA1 SERPINA7 SERPINC1 SERPINF1 SETD3 SEZ6L SH2D7 SHE SKIC2 SLC12A1 SLC12A4 SLC25A5 SLC26A3 SLC26A6 SLC30A1 SLC30A2 SLC30A9 SLC3A1 SLC5A1 SLC5A4 SLC7A1 SLCO2A1 SMARCA5 SMC3 SMC4 SMCP SNX25 SNX6 SOX18 SPAG11B SPAST SPATA3 SPTA1 SPTB SRP54 SRSF1 STIM1 STXBP2 SUCLG2 SUN5 SUV39H2 SYBU SYK TADA3 TAF11 TAF5 TBCCD1 TBXAS1 TDRD6 TEK TERT TF TFAP2B TFIP11 TFRC THOC2 THOP1 TKT TLL2 TLR2 TLR3 TLR4 TLR5 TLR7 TMC3 TMEM200A TMPRSS15 TNFRSF1A TNNI3 TNXB TPM2 TPM4 TPMT TRAFD1 TRIM42 TRIP11 TRMT2A TRPC4 TRPV4 TRUB2 TSHZ2 TTR TUBA1A TUBA3D TYRP1 TYSND1 UBOX5 UCP2 ULBP1 USP40 USP45 USP8 VARS1 VAV3 VCL VCP VDAC1 VDAC2 VEGFD VIL1 VIM VPS26B VPS28 VRK1 VSIG10 VTN VWF WARS1 WARS2 WDR62 XIAP XPO7 YDJC YLPM1 YWHAQ YWHAZ ZBP1 ZDHHC8 ZFYVE26 ZNF451 ZNF462 ZNF518A ZNF618 ZNF644 ZNHIT6 ZNRF3 ZSCAN26 ZSCAN9
Column: pone.0073032.s002.xlsx-Harmonic_Blade-Unnamed_1

Genes (272): A2M A2ML1 ABCG2 ABHD4 ABHD5 ACADSB ACO2 ACTA1 ACTB ADAM10 ADAM2 ADAM28 ADCY10 ADGRF5 ADIPOQ AFP AGER AKR1B1 ALB ALDH1L2 ANKRD34C ANKS6 ANXA2 ANXA4 AP3M1 APOA1 APOA4 ARID1B ARNT ARNT2 ASPA ATM ATP5F1A ATP5F1B BECN1 BGN BMP1 BMS1 BRCA1 BRMS1L BTBD1 BTBD7 BTRC C3 C4A C5 C6 CA3 CAMK2D CD79A CD80 CD9 CDK5R1 CDK5RAP1 CFH CHD1L CHDH CIDEA CLU CNNM2 CNTRL COL14A1 COL2A1 COL6A1 COL6A2 CPNE9 CRABP2 CRAT CTDP1 CTNNA3 CYP51A1 CYRIB DCN DDHD2 DDO DDX21 DDX55 DDX60 DECR1 DLL4 DLST DMD DNMT1 DSCC1 DUOX1 EAPP EEF1A1 ELP1 ESR1 ETFB F8 FABP3 FABP4 FASN FAU FBN1 FGFR2 FGG FLT1 FOXA1 FRY GAPDH GC GDI2 GLUD1 GNA14 GOLGA4 GPC4 GPR83 GRK5 GRK7 GSN H2AZ1 HADH HADHA HAS3 HBB HBE1 HDC HERC1 HEXA HK2 HMGCR HPX HSPA5 IFI16 IFIH1 IGF1R IKBKB IL12RB2 IL13RA2 IL17F INPP5F IPO4 ITIH4 KIFC1 KIT KLHDC3 KRT2 LGALS1 LIN52 LNPEP LOXL1 LRFN5 LRIG2 LRRK2 LTF LUM MAB21L1 MAOA MDH2 MED12 MIF MMAB MORC2 MSN MYBPH MYH2 MYL6 MYO7A NCOA5 NDUFB9 NEFH NGEF NID2 NR1I2 NXF2B OAT ORM1 OSGEP PALM PAPPA PC PCCB PDE3A PDHA1 PET100 PGK1 PHEX PIK3CG PKM PLG PLIN1 POSTN PPT2 PREP PRNP PRR14L PRRT2 PSIP1 PSMC6 PSRC1 PTCHD1 PTK2B PTPRD PZP RABGGTA RAD52 RAP2A RARG RDH10 RIC8B RIGI RPL5 RPL7L1 RTN4R RUSC2 SDS SEMA3G SENP1 SEPTIN3 SERPINC1 SERPINF1 SH2D7 SHE SLC12A1 SLC12A4 SLC26A6 SLC30A2 SLC5A1 SLC5A4 SLC5A5 SMAD4 SMC3 SMC4 SOX18 SPAG11B SPATA3 SRSF1 ST3GAL4 ST8SIA2 STOX1 SUV39H2 SYK TF TFIP11 TGFA THBS1 TKT TLE3 TLR2 TLR3 TLR4 TLR5 TLR7 TMPRSS15 TNXB TPI1 TPMT TRMT2A TRPC4 TTR TUBA1A TUBA3D TUBGCP3 TXNRD1 TYSND1 UBE2Q1 USP8 VAV3 VDAC1 VEGFD VIM VPS26B VTN VWF XPO7 YWHAQ YWHAZ ZNF26 ZNF618 ZNF704
Column: pone.0073032.s003.xlsx-Electrosurgery-Unnamed_1
Caption: were significantly differentially expressed in response to ES and 314 proteins with HB incision (**tables S3A–B**)  Supplementary table 3A . Proteins identified as differentially expressed in response to electrosurgery incision. (XLSX)  Click here for additional data file

Genes (222): A2M ABCG2 ACADSB ACLY ACO2 ACTB ADAM2 ADIPOQ AFP AKR1B1 ALB ANXA2 ANXA4 AP3B1 AP3M1 APOA1 APOA4 APOB APOC3 APOE ARID1B ASPA ATM ATP6V1H BCKDHA BECN1 BGN BICC1 BMP1 BMS1 BTBD1 BTBD7 BTRC C3 C6 CA3 CCDC88C CD79A CD80 CDK5RAP1 CFAP43 CHDH CIDEA CLU CNNM2 CNTRL COL6A1 COL6A2 CRABP2 CRAT CYP2E1 CYP51A1 CYRIB DCN DDR1 DDR2 DDX55 DDX60 DECR1 DISC1 DLL4 DUOX1 ETFB FABP3 FABP4 FASN FAU FGFR2 FN1 FRY GALK2 GALNT2 GDI2 GLUD1 GNA14 GOLGA4 GPR83 GPX3 GRK5 GRK7 GSN H2AZ1 HADH HADHA HAS3 HBB HBE1 HDC HK2 HMGCR HP HPX HSP90AA1 IFI16 IFIH1 IGF1R IL17F ITIH2 KIT KLHDC3 LGALS1 LIN52 LNPEP LOXL1 LRFN5 LRIG2 LRRK2 LUM MAB21L1 MAOA MC4R MDH2 MED12 MELTF MMAB MMP14 MORC2 MOS MOXD1 MRC1 MSN MYBPH MYOCD MYOF NCOA5 NR1I2 NXF2B OAT ORM1 OSGEP P3H3 PALMD PC PCCB PDE3A PDHA1 PEG10 PGK1 PIK3CG PLG PLIN1 PNLDC1 POSTN PPIA PREP PRIM2 PRR14L PRRT2 PSMC6 PSRC1 PTCHD1 PTK2B PTPRD RABGGTA RAP2A RARG RDH10 RIC8B RIGI RPL18 RPL27 RPL7L1 RTN4R RUSC2 SDS SELENOP SEMA3B SENP1 SEPTIN3 SERPINA1 SERPINC1 SERPINF1 SETD3 SH2D7 SKIC2 SLC30A2 SLC5A1 SLC5A5 SMC3 SOX18 SPAG11B SPATA3 SRSF1 ST3GAL4 ST8SIA2 SUPT16H SUV39H2 TBCCD1 TF TGFA THOC2 TKT TLE3 TLR2 TLR7 TMPRSS15 TNC TNXB TPI1 TPM2 TPMT TRPC4 TRPM3 TRUB2 TUBA1A TUBA3D TUBGCP3 TYSND1 UBE2Q1 UNC45B USP40 USP8 VARS1 VDAC1 VEGFD VIM VTN VWF YLPM1 YWHAZ ZNF618 ZNF704
Column: pone.0073032.s003.xlsx-Harmonic_Blade-Unnamed_1

Paper: PMC3776814 (part 1 of 2)
